Source: Rummagene, which extracts columns of genes from supplementary tables. Genes are given as human symbols even where the study used another organism, and not in the table's order.

Genes (400): FIGN, PRR36, NFE2, TAF7L, LGALS12, DLK2, BOLL, NEFH, TRIM24, FER1L5, ACBD7, CCER2, CNIH2, RFPL4B, CACNA1B, CAMK2N2, NKAIN4, OSR2, ZNF385C, SPACDR, TLR9, TCP11, MAGEL2, HAPLN2, HCN2, UTS2R, CNFN, ANKLE1, SYDE2, PTH2R, AHRR, PDCL2, ITGA2B, COX8C, SUN3, GPHA2, CHCT1, PLAAT1, GBX1, TSKS, OR2C3, PLK5, TMEM130, RAB6D, KPNA7, ERFL, ARID3A, SPATA31E1, LRRC56, ART5, KRABD1, C1QTNF12, COL9A3, FOXRED2, ZNF66, CDC45, PRKCA, RNF157, SPAG5, RAG1, RCN3, WNK3, DHRS2, GPR156, GRIN1, KCNH5, MAST1, SYT5, KLC3, RND2, TMEM269, LIPE, PTH1R, DDN, SPTBN4, NAT2, IGFBPL1, OPN4, DHDH, MSH4, GCK, CACNG8, CPLX1, OR52N2, CPLANE1, NLRP2, NPIPB13, PMEL, HBQ1, C5orf34, TDRD9, ADAM11, SMIM45, GDPD3, RNF151, GRIN2C, NRTN, RAB6B, SOHLH2, WDHD1, ZNF667, CELSR3, NLGN4X, MYO19, DCST1, DDX4, NXNL2, SCUBE3, FOXE1, STRC, MOV10L1, GFY, UNC79, SKA1, SEPTIN5, ACSL6, ZNF534, IER5L, ACSBG2, NLRP9, SYCP2, DGAT2, PNMA6E, CHRNE, KIF2C, MCM2, WDR88, RNF223, H4C11, KRT80, COL20A1, LHX6, CCDC169, ICAM1, DRICH1, NCAPH, AUNIP, HOMER3, NTN5, CPT1C, MUC21, SMTNL1, POTEE, CLSPN, LIX1, QRICH2, TICRR, PLEKHG4, WFIKKN1, RASD2, PRSS27, ZNF676, CCNF, TEX19, MEIOC, OCM, SNX32, CT55, MCM10, RGS9BP, CNTD1, RHBG, PCDHGA4, ZNF98, HYCC1, HPCA, GOLGA6L7, GLCCI1, PAGE2B, ATG9B, PKD1L1, KIFC1, PRPH2, GRM8, TEDC2, KIF7, SMC1B, ATOH7, PPFIA3, MYH3, CATSPER4, CASKIN1, ZNF280B, SPSB4, UCN, TRIO, YBX2, CHEK1, CLEC2L, ZNF541, GPC2, LYNX1-SLURP2, DMRTC2, HOXA1, HSD17B14, RAPGEFL1, DNA2, DKKL1, ZNF835, E2F2, GREB1L, FABP3, PIANP, CAVIN4, ZNF556, DIPK1B, ZNF492, EME1, DPYSL4, TPX2, TUBB4A, SKP2, KIF23, CIP2A, ANKRD13B, GRHL1, PRR19, PIMREG, SCX, EFR3B, ZNF208, TUFT1, SLC5A12, KSR2, TRPV3, PACSIN1, ANO7, ANKRD62, ZNF695, ZNF99, ZNF850, OR2B6, KIF15, BUB1, PGPEP1L, CDR2L, WDR87, NPTX1, ZNF578, CARMIL1, RNF212, LRRN4, PROSER2, GABRQ, CBARP, ARHGEF26, ZNF728, LY6G6C, TDRD12, MAB21L4, PEG10, XRCC2, TMPRSS9, DACT1, CIMIP2A, APELA, NKPD1, TNIK, NKX6-3, PTGER3, DPEP3, P4HA3, RASGEF1A, NR6A1, RBM46, DCST2, TULP2, FTCD, KASH5, GPR83, GCM1, FGF17, FGF8, PNLDC1, GDPD4, RYR1, EPO, ESPL1, ACR, RDM1, MPP2, TAC3, SEPTIN3, ATP2A1, DOCK3, TMEM52, PAGE2, RTN4RL2, ASPNAT, MYCBPAP, STAG3, PCDHA7, VGLL1, CCDC138, NUP210L, CALML6, ASIC3, MAEL, SLC38A9, NKAIN1, STRA8, ARID3C, NPIPB9, NPIPB6, TRIM34, SYNGR3, AIFM3, CIMAP1D, DLX5, HILPDA, KLRG2, ZPBP2, OR3A2, PAGE1, PRAME, CASTOR2, FBXL16, TSACC, MYCN, KLHL35, GPC5, RPEL1, MYT1L, TBC1D3B, HOXB8, CECR2, SLC4A11, MYBL2, PDZD7, SEMA6C, KCNAB3, C6orf52, KCNA7, RAB15, NDC80, NLGN3, CFAP92, SLC17A7, ZNF738, HIC2, RNF112, CDH24, TKTL1, TACR2, BRME1, CERS1, H2BC1, ZFHX4, CCDC116, CACNA1G, SLC2A3, EML6, ZIK1, FBN3, ZNF404, FAM171A2, SAPCD1, PRKCZ, NRGN, ZNF311, SUSD4, ASPDH, CCR10, SLC5A5, GTSF1, GRIN2D, TRIM36, TBX1, MYO18B, AURKB, PAQR6, DNMT3B, YJEFN3, PNMA5, NTN3, ABCG4, DNHD1, RNF225, H2BC7, PKMYT1, ZYG11A, HLTF, INHBB, ASTN1, CGN, TRO, SOX30, EFNA3, HES7, MB, PNCK, AOC2, GJD3, IZUMO1, RBFOX3, ZNF418, RAC3, KLK2, ZNF724, FRAS1
Column: Table_8.xlsx-Suppl_8_TMB-Supplementary_table_8_Upregulated_DEG_of_high_TMB_20_Mb_vs_low_TMB_5_Mb_group_in_TCGA-LUAD_datasets
Caption: with that in the low TMB group (adjP = 0.0050) ( Figure 5F ; **Online Supplemental Table 8**)  Click here for additional data file

Genes (60): CIAO2A, DDX3Y, INSYN2A, MICOS13, PRXL2C, SEMA7A, RAMAC, AMN, ATP1B3, NIBAN1, CIAO2B, UBE2V1, RO60, RNASEK, PTP4A1, RPS17, LIME1, RPL36A, RHEX, METRNL, NIBAN3, EIF4A1, MYBL2, TLE5, SLC35E1, SEPTIN9, CTDP1, SEPTIN6, PLAAT3, EZR, MIF, IRF4, SLC7A5, TOMM6, PSMA6, SEPTIN7, RBIS, RAPGEF2, GABARAP, SEPTIN1, PRXL2A, DIPK2A, LONRF2, SEPTIN11, NME2, RPS4Y1, RPL17, TASOR2, ATP6V0C, SIRAL2, FAM174C, EEF1G, ABCG1, EIF1AY, SLC66A2, MELTF, GET3, FKBP2, IGFLR1, MICOS10
Column: Table_6.xlsx-Suppl_6_DEG_pDC_smoker_vs_never-Supplementary_table_6_DEG_from_pDC_in_smoker_s_TME_vs_those_in_non-smoker_s_TME
Caption: to intracellular anatomical structures and cellular nitrogen compound metabolism ( Figures 4F, G ; **Online Supplemental Table 6**)  Click here for additional data file

Genes (524): CAMK1, SLC25A37, ATP5F1B, TTYH3, MT1X, PKM, GZF1, EEF1B2, OTOA, FYB1, CD4, CXCL8, KCNN4, PLAUR, PLAU, CD300E, CYC1, SCGB3A1, PDIA3, ADAM9, TRAPPC5, C3AR1, GLS, MARCKS, CCND1, AREG, RPL4, NRP2, BLVRB, RANBP2, ANKRD37, C1QBP, SPAG9, NINJ1, RPS26, ATF5, PLXNC1, TGFBI, TYMP, RANBP1, SDS, CCL18, RBPJ, SAT1, PIM1, CD1E, SSR4, SFTPB, COPE, CCT3, SLC2A3, CD36, CCR1, PAK1, RPS3, BASP1, LGMN, SETDB2, SMPDL3A, TPM3, ZNF331, SWAP70, NR4A2, BEX3, DUSP5, CORO1A, JOSD1, RGS16, HSPA9, RPL8, NECTIN2, ACTG1, TMEM176B, OAZ2, RPL3, HNRNPAB, CHD1, ANKH, ITGAM, HMGA1, TUBA1A, ATP1B3, RPS8, FPR3, VMP1, ETV3, LTC4S, STK38L, ATP5F1D, RAB32, TMEM176A, TNFAIP8, HM13, ABCA1, MIF, RPSA, CALR, HSPA5, C1orf122, CACYBP, EIF4A1, CREG1, CD300A, RASSF2, EPB41L2, CYFIP1, GNAS, NRARP, HMOX1, PLEK, LIMD2, RPL35, TM4SF19, ICAM1, VAMP5, RAB20, NR1H3, ACTB, SRGN, TNFSF14, SCO2, CCND2, USP36, GLA, ME2, PFKFB3, KDELR2, BIRC3, AP2S1, WFDC2, ANPEP, PIGR, PLCG2, SLC7A5, PRKCB, HNRNPU, LIPA, ADAMDEC1, RBM3, VEGFA, ITGA4, BHLHE40, PRNP, SLC16A3, NR4A1, NDRG2, ARC, CTSZ, RPLP0, NPL, MTHFD2, BCAT1, TUBB4B, DNPH1, ADAP2, SLAMF8, HAVCR2, SEC61G, TSPAN33, MZT2B, STAT1, MRPL12, TPD52L2, C3, COXFA4L3, NPC2, NR4A3, FAM20C, CMTM3, PTMA, MERTK, FLT1, ATP13A3, CD48, LTB, ADAM8, ETF1, TLR2, MRPL52, PPIB, HSPE1, HSPA6, APRT, BNIP3, SLC20A1, RHOC, SNAPC1, ITGB2, LAP3, JUNB, GEM, MGLL, IDH2, CTSA, CEACAM6, PHLDA2, JMY, NDRG1, SNRPF, IFITM3, PDCD5, ACP2, NPM1, FNIP2, SMIM3, FRMD4B, ERN1, SPHK1, DNTTIP2, RGS10, TMA7, NEK6, EIF5A, TIMP1, GSN, SPRED1, CD83, GTF3C6, MXD1, RGS1, GADD45G, MIMS1, GALM, HSP90AB1, P4HB, MARCKSL1, PRMT9, MAF, SOCS3, COX5A, PTGS1, CSF3R, NFKBIA, HLA-DQA2, ARID5B, RNF145, CXXC5, PEA15, NAPSA, CARD19, ARPC4, PRMT1, IL4I1, SRM, RPL36, SLC25A19, PPP1R14B, TPI1, MAP3K8, RNASE6, IFI27, OSTC, CCL2, SLC40A1, TUBB, HOMER3, CHI3L1, BZW2, RNASET2, SLC1A3, POLR2L, SLAMF7, CDKN1A, GLIPR1, PABPC4, DAZAP1, ZFYVE16, CYRIB, LHFPL2, CD93, MMP9, DNAJB11, NAGK, SLC16A10, CEBPD, FABP5, BMP2K, HERPUD1, LCP2, TAMALIN, IFITM2, DNMT1, FCN1, RARRES1, RASSF4, PKIB, CD82, CLEC11A, COX20, PRCP, TNFSF13B, SPINK1, MFSD12, SERPINB9, PMP22, FOSB, TPM4, SGK1, PPIF, CD40, ISG15, HSP90B1, GNL3, INSIG1, TET2, ASPH, ZNF385A, LDHA, RPL36A, UBAC2, RPL18, ALCAM, ISOC2, JARID2, PTPN7, CSF1R, IER3, POLR1F, RPS7, CD1C, SUB1, ADGRE2, FCER1A, A2M, COTL1, TCEAL9, AP1S2, PIM3, GPAT3, IGSF6, HES4, SLC44A1, CHIT1, RPL22L1, FGL2, CAPZB, PLD4, GDI2, SDC2, DUSP4, RRAD, TRPS1, CLEC10A, CTSH, H4C3, MYLIP, RPS2, DSE, GUK1, ZFP36L1, CCT2, PLEKHB2, RPS6, NAF1, S100A9, ANKRD22, PLTP, SNAI1, DOCK10, FOLR2, HSPD1, TIMM13, ENO1, EIF4A3, MS4A6A, CLEC5A, SLC25A3, RGS2, EMP1, GNB4, C1orf54, SAMSN1, CTSL, CD163, AP1B1, DUSP2, RPS12, PLEKHO1, PLA2G7, PDIA6, SH3BGRL3, SERBP1, CALHM6, TIMM17A, RAP2B, PDXK, GASK1B, BST2, RNASE1, PALM2AKAP2, IGFLR1, MPEG1, SFTPA2, MRPS6, ARL4C, HSPA1A, METRNL, RLF, CCT6A, NRIP3, SDF2L1, SPP1, EIF3J, SLC43A3, S100B, TIMM8B, NUCLEOLIN, ARL5B, OSBPL8, FSCN1, CRELD2, DHRS9, MATK, RAN, CCL3, PGAM1, CCL7, TCF4, RPL13, PRDM1, IER5L, SELENOP, MLEC, EEF1G, KCNMA1, KLF6, AIF1, ECHS1, UBC, LGALS2, GNA15, GAS6, HNRNPA3, FCGR2B, LIMS1, SH3KBP1, ATP5ME, MMP14, ST14, CREM, PPA1, UCP2, NFKB1, MAP3K2, RALA, MAP2K3, NME1, FOS, CHMP1B, CD84, RPL7A, SEC61B, ZNF267, CXCL2, G0S2, EIF3I, GAPDH, GPR183, TSPAN4, FOSL2, IL6R, PAPSS2, CXCR4, YBX3, SERPINF1, DBI, STAB1, CCL3L1, TNFRSF1B, PLD3, HYOU1, CTSK, MANF, SLC25A5, PDE4B, NIBAN2, CTSB, ZFP36, EPSTI1, ACSL3, PDIA4, CALM3, HIF1A, OSM, GNA13, MEF2C, KIAA0930, CD14, MUC1, HAMP, CHST11, IL10, MZT2A, RPL24, RPS18, REL, IRF2BP2, HNRNPM, STX4, NAMPT, EMILIN2, LGALS1, PTPRE, CD109, F13A1, MPP1, SLC39A8, SCGB3A2, IL1RN, LILRB4, SLC5A3, PNP, IGFBP7, ANXA6, SOD2, RPS5, ATOX1, VCAN, CMKLR1, IL7R, CFLAR, FLOT1, TREM2, KLF10
Column: Table_7.xlsx-Suppl_7_DEG_MY_smoker_vs_never-Supplementary_table_7_DEG_of_MY_in_smoker_s_TME_vs_those_in_non-smoker_s_TME
Caption: CXCR4, C3AR1, and CMKLR1 were observed in MY cells from Tu of smokers ( **Online Supplemental Table 7**)  Click here for additional data file

Paper: PMC10330699
